Paper: PMC9623088
Gene lists read by software from the paper's tables and supplementary files (Rummagene). Names were converted to human gene symbols, whatever the organism studied; row order is not kept.

Column: Table7.XLSX-BUSCA_JOB_4e396b1d-c3e3-4125-bd-Accession
Caption: Click here for additional data file
Genes (286): ABCG2 AGO1 AHCTF1 ALDH1B1 ALPI ANKLE2 ANKRD2 ANPEP ANXA11 ANXA3 APOL2 AQP3 ARFRP1 ARID1A ATE1 ATF1 ATP11A ATP13A1 BASP1 BAZ1A BAZ1B BCAR3 BLOC1S5 BPHL BRD3 C17orf75 C1orf198 C9orf85 CADM1 CALML3 CALR CAMSAP1 CARMIL1 CBLL1 CCDC137 CCDC88A CCN1 CCNB1 CD109 CD276 CD83 CD9 CDA CDC40 CDC50A CDK6 CDKN2A CEBPB CEMIP2 CES3 CHAF1A CHD9 CISD1 CLU CNOT2 COBL COL15A1 COQ7 CPM CRABP2 CREBBP CRELD1 CRIP2 CSPG4 CTDSPL2 CTSZ CXorf38 DAB2 DCAF1 DCAF16 DDRGK1 DHRS7 DHTKD1 DHX16 DLGAP5 DNAJB11 DNMT1 DNTTIP1 DUSP12 ECHS1 EEF1B2 EEF1D EFNA1 EGFR ELL EP300 EPB41L2 ERLEC1 FAM120B FANCD2 FASTKD3 FBXO22 FDFT1 FKBP14 FKBP2 FOSL2 FPGS FRA10AC1 FTH1 FTL GAB1 GATAD2A GDI2 GLT8D1 GOLM2 GRAMD1B GUSB H1-2 H2AC11 H2AC21 H2AX H2AZ1 H2BC11 H2BC12 H3C1 H4C1 HBA1 HDDC2 HIBADH HLA-B HMGA1 HMGCS1 HMGN1 HP1BP3 HPD HPF1 HSPB8 IFRD1 IL18 ITGA5 ITGB1 IVNS1ABP KATNA1 KCTD2 KIF22 KIF4A KITLG KRIT1 KRT1 KRT10 KRT17 KRT2 KRT8 KRT80 KRT85 KRT9 LACTB LAMC1 LETMD1 LIG3 LIG4 LMNA MACROH2A1 MACROH2A2 MAD2L1 MAOB MARCKS MAZ MCFD2 MCTP2 MDC1 MEA1 MED10 MED20 MED6 MEN1 MLKL MOCOS MOCS2 MPC1 MPHOSPH8 MRS2 MTF2 MTMR6 MYDGF MYO1E NDUFAF1 NDUFAF7 NEGR1 NOLC1 NPC2 NQO1 NSD3 NT5C2 NT5C3B NUCB2 NUDT5 NXN OAS3 OAT OXNAD1 P4HA1 P4HTM PAAF1 PALM PARP1 PARP12 PBXIP1 PCBD1 PCSK9 PDCD4 PDE1A PDGFRB PDLIM3 PDLIM7 PGAM1 PHIP PNKD POGZ POLR3A PPIAL4D PRDX3 PSAP PSIP1 PTGFRN PTPRF PTTG1IP PUS7L PYGL RAF1 RCC1 RCE1 RCN3 RDH10 RGPD8 RHOB RIF1 RIMS1 RNASEH1 S100A10 SCAMP1 SCIN SERPINI1 SH3BGRL SIVA1 SKP2 SLC7A2 SMAD5 SMARCA5 SMG5 SMOC1 SPEN SRC SRCAP SRGAP2 SRM SSBP4 SSRP1 STRBP STXBP2 SUZ12 SYNGR1 TAMM41 TCF12 TCP11L1 TCTN3 TFAP2A TFCP2 TFRC TGFBR1 TIMELESS TMOD1 TNS1 TOP1 TOP2A TOP2B TP53BP1 TP53BP2 TPCN1 TRMT1 TRUB2 TSC2 TST TTC27 TUBAL3 TYK2 UBE2Q1 UBL7 UHRF1 USP17L3 VKORC1 WWC1 XPO4 ZBTB21 ZC3HAV1L ZNF143

Column: Table6.XLSX-Data-emapper_version_emapper-1_0_3-35-g63c274b_emapper_DB_2_0; Table6.XLSX-dif_kog-Query
Caption: Click here for additional data file
Genes (285): ABCG2 AGO1 AHCTF1 ALDH1B1 ALPI ANKLE2 ANKRD2 ANPEP ANXA11 ANXA3 APOL2 AQP3 ARFRP1 ARID1A ATE1 ATF1 ATP11A ATP13A1 BAZ1A BAZ1B BCAR3 BLOC1S5 BPHL BRD3 C17orf75 C1orf198 C9orf85 CADM1 CALML3 CALR CAMSAP1 CARMIL1 CBLL1 CCDC137 CCDC88A CCN1 CCNB1 CD109 CD276 CD83 CD9 CDA CDC40 CDC50A CDK6 CDKN2A CEBPB CEMIP2 CES3 CHAF1A CHD9 CISD1 CLU CNOT2 COBL COL15A1 COQ7 CPM CRABP2 CREBBP CRELD1 CRIP2 CSPG4 CTDSPL2 CTSZ CXorf38 DAB2 DCAF1 DCAF16 DDRGK1 DHRS7 DHTKD1 DHX16 DLGAP5 DNAJB11 DNMT1 DNTTIP1 DUSP12 ECHS1 EEF1B2 EEF1D EFNA1 EGFR ELL EP300 EPB41L2 ERLEC1 FAM120B FANCD2 FASTKD3 FBXO22 FDFT1 FKBP14 FKBP2 FOSL2 FPGS FRA10AC1 FTH1 FTL GAB1 GATAD2A GDI2 GLT8D1 GOLM2 GRAMD1B GUSB H1-2 H2AC11 H2AC21 H2AX H2AZ1 H2BC11 H2BC12 H3C1 H4C1 HBA1 HDDC2 HIBADH HLA-B HMGA1 HMGCS1 HMGN1 HP1BP3 HPD HPF1 HSPB8 IFRD1 IL18 ITGA5 ITGB1 IVNS1ABP KATNA1 KCTD2 KIF22 KIF4A KITLG KRIT1 KRT1 KRT10 KRT17 KRT2 KRT8 KRT80 KRT85 KRT9 LACTB LAMC1 LETMD1 LIG3 LIG4 LMNA MACROH2A1 MACROH2A2 MAD2L1 MAOB MARCKS MAZ MCFD2 MCTP2 MDC1 MEA1 MED10 MED20 MED6 MEN1 MLKL MOCOS MOCS2 MPC1 MPHOSPH8 MRS2 MTF2 MTMR6 MYDGF MYO1E NDUFAF1 NDUFAF7 NEGR1 NOLC1 NPC2 NQO1 NSD3 NT5C2 NT5C3B NUCB2 NUDT5 NXN OAS3 OAT OXNAD1 P4HA1 P4HTM PAAF1 PALM PARP1 PARP12 PBXIP1 PCBD1 PCSK9 PDCD4 PDE1A PDGFRB PDLIM3 PDLIM7 PGAM1 PHIP PNKD POGZ POLR3A PPIAL4D PRDX3 PSAP PSIP1 PTGFRN PTPRF PTTG1IP PUS7L PYGL RAF1 RCC1 RCE1 RCN3 RDH10 RGPD8 RHOB RIF1 RIMS1 RNASEH1 S100A10 SCAMP1 SCIN SERPINI1 SH3BGRL SIVA1 SKP2 SLC7A2 SMAD5 SMARCA5 SMG5 SMOC1 SPEN SRC SRCAP SRGAP2 SRM SSBP4 SSRP1 STRBP STXBP2 SUZ12 SYNGR1 TAMM41 TCF12 TCP11L1 TCTN3 TFAP2A TFCP2 TFRC TGFBR1 TIMELESS TMOD1 TNS1 TOP1 TOP2A TOP2B TP53BP1 TP53BP2 TPCN1 TRMT1 TRUB2 TSC2 TST TTC27 TUBAL3 TYK2 UBE2Q1 UBL7 UHRF1 USP17L3 VKORC1 WWC1 XPO4 ZBTB21 ZC3HAV1L ZNF143

Column: Table6.XLSX-Data-Unnamed_5
Caption: Click here for additional data file
Genes (281): ABCG2 AGO1 AHCTF1 ALDH1B1 ALPI ANKLE2 ANKRD2 ANPEP ANXA11 ANXA3 APOL3 AQP3 ARFRP1 ARID1A ATE1 ATF1 ATP11A ATP13A1 BAZ1A BAZ1B BCAR3 BLOC1S5 BPHL BRD3 C17orf75 C1orf198 C9orf85 CADM1 CALML3 CALR CAMSAP1 CARMIL1 CBLL1 CCDC137 CCDC88A CCN1 CCNB1 CD109 CD276 CD83 CD9 CDA CDC40 CDC50A CDK6 CDKN2A CEBPB CEMIP2 CES3 CHAF1A CHD9 CISD1 CLU CNOT2 COBL COL15A1 COQ7 CPM CRABP2 CREBBP CRELD1 CRIP2 CSPG4 CTDSPL2 CTSZ CXorf38 DAB2 DCAF1 DCAF16 DDRGK1 DHRS7 DHTKD1 DHX16 DLGAP5 DNAJB11 DNMT1 DNTTIP1 DUSP12 ECHS1 EEF1B2 EEF1D EFNA1 EGFR ELL EP300 EPB41L2 ERLEC1 FAM120B FANCD2 FASTKD3 FBXO22 FDFT1 FKBP14 FKBP2 FOSL2 FPGS FRA10AC1 FTH1 FTL GAB1 GATAD2A GDI2 GLT8D1 GOLM2 GRAMD1B GUSB H1-2 H2AC15 H2AC21 H2AX H2AZ1 H2BC11 H2BC12 HDDC2 HIBADH HLA-B HMGA1 HMGCS1 HMGN1 HP1BP3 HPD HPF1 HSPB8 IFRD1 IL18 ITGA5 ITGB1 IVNS1ABP KATNA1 KCTD2 KIF22 KIF4A KITLG KRIT1 KRT1 KRT10 KRT17 KRT2 KRT8 KRT80 KRT85 KRT9 LACTB LAMC1 LETMD1 LIG3 LIG4 LMNA MACROH2A1 MACROH2A2 MAD2L1 MAOB MARCKS MAZ MCFD2 MCTP2 MDC1 MEA1 MED10 MED20 MED6 MEN1 MLKL MOCOS MOCS2 MPC1 MPHOSPH8 MRS2 MTF2 MTMR6 MYDGF MYO1E NDUFAF1 NDUFAF7 NEGR1 NOLC1 NPC2 NQO1 NSD3 NT5C2 NT5C3B NUCB2 NUDT5 NXN OAS3 OAT OXNAD1 P4HA1 P4HTM PAAF1 PALM PARP1 PARP12 PBXIP1 PCBD1 PCSK9 PDCD4 PDE1A PDGFRB PDLIM3 PDLIM7 PGAM1 PHIP PNKD POGZ POLR3A PRDX3 PSAP PSIP1 PTGFRN PTPRF PTTG1IP PUS7L PYGL RAF1 RCC1 RCE1 RCN3 RDH10 RHOB RIF1 RIMS1 RNASEH1 S100A10 SCAMP1 SCIN SCN2A SERPINI1 SH3BGRL SIVA1 SKP2 SLC7A2 SMAD5 SMARCA5 SMG5 SMOC1 SPEN SRC SRCAP SRGAP2 SRM SSBP4 SSRP1 STRBP STXBP2 SUZ12 SYNGR1 TAMM41 TCF12 TCP11L1 TCTN3 TFAP2A TFCP2 TFRC TGFBR1 TIMELESS TMOD1 TNS1 TOP1 TOP2A TOP2B TP53BP1 TP53BP2 TPCN1 TRMT1 TRUB2 TSC2 TST TTC27 TUBAL3 TYK2 UBE2Q1 UBL7 UHRF1 USP17L17 VKORC1 WWC1 XPO4 ZBTB21 ZC3HAV1L ZNF143
